Paper: PMC6053540
Gene lists read by software from the paper's tables and supplementary files (Rummagene). Names were converted to human gene symbols, whatever the organism studied; row order is not kept.

Column: fmolb-05-00061.nxml--Unnamed_0; fmolb-05-00061.nxml--Unnamed_2
Caption: seven non-canonical terminal ribouncleotidyl transferases that contain a DNA polymerase β-like nucleotidyltransferase domain (Figure **1**)  Nomenclature of Non-canonical terminal ribonucleotidyl transferasesZCCHC11ZCCHC6TUT1PAPD4PAPD7PAPD5MTPAP
Genes (7): TUT1, MTPAP, TUT7, TENT2, TENT4A, TENT4B, TUT4
